Gene lists read by software from the paper's tables and supplementary files (Rummagene). Names were converted to human gene symbols, whatever the organism studied; row order is not kept.

Genes (10): AURKA, CCNB1, CDC6, DLGAP5, GINS2, KIF11, NCAPG, OIP5, RAD51AP1, TRIP13
Column: cmar-10-3383.nxml--Gene_symbol
Caption: AURKA, CDC6, OIP5, GINS2 and NCAPG were the top ten genes with highest degree (**Table 1**)  List of ten hub genes identified in the PPI networkDLGAP5KIF11RAD51AP1CCNB1TRIP13AURKACDC6OIP5GINS2NCAPG

Paper: PMC6138967
